Source: Rummagene, which extracts columns of genes from supplementary tables. Genes are given as human symbols even where the study used another organism, and not in the table's order.

Genes (8): SELENOH SELENOK SELENOT SELENOM SELENOO SELENON SELENOI SELENOS
Column: mmc1.pdf-0-SELENOF; mmc2.pdf-10-SELENOF

Paper: PMC12861234
